Paper: PMC8542930
Gene lists read by software from the paper's tables and supplementary files (Rummagene). Names were converted to human gene symbols, whatever the organism studied; row order is not kept.

Column: Table_3.DOC-0-Gene; Table_2.DOC-0-P-value
Caption: Click here for additional data file
Genes (10): LSAMP STK32B DSCAM TMEM132D CNTNAP2 PTPRT PRKG1 CSMD1 DAB1 ZMAT4

Column: Table_4.DOC-0-Gene
Caption: with our previous sALS data from a GWAS of the HPMC (Xie et al., 201**4**)  Click here for additional data file
Genes (9): DAB1 CSMD1 STK32B DSCAM LSAMP CNTNAP2 PRKG1 ZMAT4 PTPRT
